Paper: PMC8596620
Source: Rummagene, which extracts columns of genes from supplementary tables. Genes are given as human symbols even where the study used another organism, and not in the table's order.

Column: BCP-87-4262.nxml--Gene
Genes (8): CYP3A5 IL18 C2 C4A CYP3A4 IL6 IL10 C3
